Paper: PMC6008377
Gene lists read by software from the paper's tables and supplementary files (Rummagene). Names were converted to human gene symbols, whatever the organism studied; row order is not kept.

Column: fmicb-09-01249.nxml--Core_number
Caption: Table **1**  Characteristics of sediment samples from on and near Dorado Outcrop that were used for 16S rRNA gene sequencing (see Figure 1 for more detail)PC1PC2PC3PC4PC5PC6PC7PC8PC9
Genes (3): PCSK5 PCSK9 PCSK7
